Paper: PMC3035486
Source: Rummagene, which extracts columns of genes from supplementary tables. Genes are given as human symbols even where the study used another organism, and not in the table's order.

Column: v1.xml-Table_2-Genes_in_Region
Genes (7): PCSK9 PHACTR1 WDR12 LDLR MIA3 MRAS CXCL12
